Paper: PMC5934866
Source: Rummagene, which extracts columns of genes from supplementary tables. Genes are given as human symbols even where the study used another organism, and not in the table's order.

Column: 12989_2018_Article_255.nxml--Unnamed_0
Caption: different study in our lab, we observed that AHR activation is increased through to **1**  MCP230 exposure results in pulmonary Th17 associated cytokine inductionCytokinesIL1βIL6IL21IL17AIL22IL17EKCMCP-1IL33IL31
Genes (9): IL33, IL31, IL17A, CCL2, IL6, IL22, IL25, CALCA, IL21
